Source: Rummagene, which extracts columns of genes from supplementary tables. Genes are given as human symbols even where the study used another organism, and not in the table's order.

Genes (58): ABCF1 ACIN1 CPSF6 CRYZ DARS2 DDX3X DDX46 DDX5 DDX6 EIF2S1 EIF3A EWSR1 FUS G3BP1 GPATCH8 HNRNPA0 LUC7L3 MAK16 MAPT MSI1 MSI2 NKAP NUCLEOLIN NUDT21 PABPC1 PLEC PRP4K PRPF38B PRPF40A RBM15 RBM45 RIMS1 RNF20 RNPS1 RPL7 SFPQ SLIRP SNRNP70 SNRPA SNRPD1 SOD1 SRRM1 SRRM2 SRRT SRSF1 SRSF11 SRSF6 SYNJ1 TAF15 TARDBP TCERG1 THOC2 TIA1 U2AF2 UPF2 UTP20 YTHDC1 ZFP36
Column: molecules-26-05113.nxml--GENE_NAME
Caption: Several other RBPs have been found to aggregate in AD (**Table 1**)  RBPs that aggregate in ADMAPTMSI1MSI2SNRNP70LUC7L3SRRM2PRPF40ATHOC2PRPF4BRNF20RBM15NKAPRNPS1ACIN1GPATCH8EIF3AYTHDC1SRRTSRSF11PLECTCERG1PRPF38BCPSF6SNRPASYNJ1RIMS1DDX46TARDBPTIA1G3BP1ZFP36FUSSOD1RBM45SRSF6SRRM1MAK16ABCF1SRSF1DDX3XUTP20SNRPD1SLIRPU2AF2UPF2NCLNUDT21CRYZDARS2EWSR1TAF15RPL7DDX5HNRNPA0PABPC1DDX6EIF2S1SFPQ

Paper: PMC8433936
